Paper: PMC8761318
Source: Rummagene, which extracts columns of genes from supplementary tables. Genes are given as human symbols even where the study used another organism, and not in the table's order.

Column: 12969_2022_Article_662.nxml--Pain_Proteins
Caption: caudate nucleus volume was not significantly correlated with any of the Pain-associated proteins (Table **3**)  Pain-associated Proteins vs. Central Morphological Properties. Pain protein (see Table 1) correlation with caudate nucleus volume and insular thickness values in JIA patients. Pearson correlation r values and corresponding P-values (two-tailed) are displayed. Sample size is indicated for each correlation pairIGLV3.9IGHG4IGKV1.5IGKV3D.15IGHV3.72IGHV3.74LGALS3BPANGPRG4CST3VWFALBBTDAGT
Genes (8): AGT, ALB, ANG, BTD, CST3, LGALS3BP, PRG4, VWF
